Source: Rummagene, which extracts columns of genes from supplementary tables. Genes are given as human symbols even where the study used another organism, and not in the table's order.

Genes (36): FZD7, CDK2, FZD4, WNT7A, CCNE1, CDK4, CDK6, WNT4, CDK1, PITX2, CCND2, JUN, GSK3B, WNT6, FZD8, CCNB1, WNT2, CCNE2, WNT1, FZD5, CTNNB1, GSK3A, LEF1, CCNA2, FOS, FZD3, FZD6, CCND1, FZD2, WNT3, AXIN2, CCNB2, FZD1, NPPA, CDH2, WNT8A
Column: 13287_2018_1086_MOESM1_ESM.docx-0-Gene
Caption: For cultured cell samples, 2 × **1**  Figure S1. Upregulation of Wnt signaling leads to proliferation of human ES cell-derived cardiomyocytes. Figure S2. Expression levels of Wnt signaling genes are affected in a cardiac hypertrophy model. Table S1. Lists of human and murine primer sequences used in this study. (DOCX 167 kb)

Paper: PMC6286613
